Source: Rummagene, which extracts columns of genes from supplementary tables. Genes are given as human symbols even where the study used another organism, and not in the table's order.

Genes (11): ADH7 AKR1B1 ALDH3A1 CYP1B1 GCLC GSR NQO1 PGD TALDO1 TXNRD1 UCHL1
Column: 12971_2016_Article_101.nxml--Gene_symbol
Caption: are detected to expressed differentially in the airway epithelium in nonsmokers and smokers. Table **2**  Up- and down- regulated genes in airway epithelium of ‘healthy smokers’ reportedG6pdGCLCGPx2GSRADH7AKR1B1AKR1CTXNRD1PGDTALDO1CYP1B1CX3CLIALDH3A1NQO1SLITUCHL1

Paper: PMC5111288
